Paper: PMC10064095 (part 3 of 4)
Source: Rummagene, which extracts columns of genes from supplementary tables. Genes are given as human symbols even where the study used another organism, and not in the table's order.

Column: Table3.XLSX-Sheet1-Genes
Caption: Click here for additional data file
Genes (1700): A3GALT2, AARD, AARS1, AASS, ABCA1, ABCA10, ABCA5, ABCA7, ABCA8, ABCB8, ABCB9, ABI3BP, ABLIM2, ACACA, ACACB, ACADSB, ACAN, ACAP3, ACE, ACKR1, ACOT2, ACR, ACSBG1, ACSS2, ACTBL2, ACTR3C, ADAM10, ADAM12, ADAMTS1, ADAMTS13, ADAMTS15, ADAMTS18, ADAMTS6, ADAMTS7, ADAMTS9, ADARB2, ADCK5, ADCY2, ADCY5, ADGRD1, ADGRD2, ADGRE2, ADGRG6, ADPRHL1, ADRB3, AFDN, AGRN, AGTPBP1, AHNAK, AHNAK2, AIG1, AJM1, AK7, AKAP12, AKAP8L, AKAP9, AKNA, AKNAD1, AKR1C8, ALDH3B2, ALDH7A1, ALMS1, ALPG, ALPP, AMPD1, AMPD3, ANAPC1, ANGPT1, ANHX, ANK3, ANKMY2, ANKRD13B, ANKRD17, ANKRD18B, ANKRD30BL, ANKRD36, ANKRD36B, ANKRD36C, ANKRD46, ANKRD53, ANKRD6, ANKRD66, ANO10, ANO6, ANTXRL, ANXA5, AP3B1, AP3S1, APBB1, APOA2, APOA4, APOB, APOBEC3A, APOF, APOH, APP, APTX, AQP12A, AQP7, AQR, ARAP2, ARCN1, ARHGAP17, ARHGAP4, ARHGEF10, ARHGEF17, ARHGEF18, ARID5B, ARL14EPL, ARMC9, ARNT, ARRDC2, ARSB, ARSD, ARSJ, ASB10, ASB14, ASB17, ASPM, ASTN2, ATG2A, ATG2B, ATMIN, ATN1, ATP10A, ATP11A, ATP1A4, ATP2B2, ATP2C2, ATP5MC3, ATP6V0A4, ATP7A, ATP7B, ATP8B3, ATR, ATXN1, AUTS2, AVPR1A, B4GALNT2, B4GALT3, BAIAP2L2, BANP, BAP1, BAZ1B, BCAR3, BCL11A, BCL2L12, BCL9L, BCR, BEND4, BICD2, BICRA, BIN1, BLTP3B, BMP6, BMPR2, BNC2, BNIP5, BOC, BOD1L1, BPI, BPIFB2, BPIFB6, BPTF, BRD1, BRD8, BRF1, BRI3BP, BRICD5, BRSK1, BSN, BTBD16, BTN3A1, BTNL9, BUB1, BZW1, BZW2, C10orf88, C16orf95, C19orf38, C1QL3, C1orf56, C20orf203, C21orf140, C2CD3, C2CD5, C5, C6orf120, C9orf43, CABIN1, CACNA1D, CACNA2D1, CACNB2, CADM1, CALML4, CALML6, CAMSAP1, CAMSAP3, CAP1, CAPN9, CARMIL3, CASKIN2, CASP2, CASP5, CASP8AP2, CASQ1, CATIP, CATSPERD, CATSPERQ, CBX4, CBX7, CCDC13, CCDC166, CCDC191, CCDC30, CCDC57, CCDC69, CCDC85A, CCDC88C, CCDC9, CCIN, CCR10, CD163, CD163L1, CD226, CD276, CD2AP, CD5L, CD82, CDC14A, CDC42BPB, CDCP2, CDH13, CDH15, CDH22, CDHR5, CDK17, CDK5RAP1, CDKL5, CDS2, CEACAM20, CELF2, CELF3, CELSR3, CEMIP2, CENPF, CENPM, CEP126, CEP128, CEP131, CEP170, CEP170B, CEP192, CEP290, CEP57, CEP70, CERT1, CES1, CES5A, CFAP161, CFAP221, CFAP46, CFH, CFL2, CFTR, CGB2, CGNL1, CHAT, CHD4, CHD5, CHD6, CHD7, CHIA, CHPT1, CHRM4, CHRNA3, CHRNB1, CIB4, CIMAP1A, CIMIP2A, CIPC, CISH, CIT, CIZ1, CLEC11A, CLEC18B, CLHC1, CLIC6, CLK4, CLN6, CLNS1A, CLPX, CLSTN1, CMC2, CMIP, CMPK1, CMPK2, CMYA5, CNBD2, CNDP1, CNNM2, CNOT1, CNOT3, CNOT6L, CNTN4, CNTNAP3, CNTNAP5, COG5, COG6, COL12A1, COL15A1, COL18A1, COL20A1, COL24A1, COL27A1, COL6A6, COL8A2, COMMD7, COPS9, COQ3, COQ8A, CPA4, CPAP, CPE, CPLANE1, CPTP, CPXM2, CRAMP1, CRBN, CREBBP, CRIPTO, CRISPLD1, CRP, CRTAC1, CRTAP, CRYBG2, CSE1L, CSNK1D, CSTL1, CT47B1, CTAGE6, CTC1, CTSB, CTU2, CUL2, CUL9, CUX2, CWF19L2, CXCL2, CYB5B, CYLC1, CYP26C1, CYP2A13, CYP2A6, CYP2A7, CYP2D6, CYP2J2, CYP4A11, CYP4A22, CYP4F2, CYTIP, DAG1, DAP3, DCAF6, DCHS2, DCLK1, DCP1B, DCT, DCXR, DDC, DDOST, DDX11, DDX20, DDX23, DDX41, DDX54, DDX60L, DEFB119, DENND3, DENND4B, DENND5A, DFFB, DGAT1, DGCR6, DHDH, DHX35, DHX37, DHX58, DHX9, DIAPH3, DIDO1, DISP1, DLG5, DMAP1, DMBT1, DMKN, DMP1, DMRTA2, DMXL2, DNA2, DNAH1, DNAH10, DNAH11, DNAH12, DNAH14, DNAH2, DNAH5, DNAH7, DNAH8, DNAI2, DNAI3, DNAI4, DNAI7, DNAJC13, DNMT1, DNMT3L, DOC2A, DOCK10, DOCK4, DOT1L, DPEP1, DPEP3, DPP4, DPY19L2, DROSHA, DSCAM, DST, DTHD1, DUSP8, DYNC1LI1, DYNC2H1, DYSF, E4F1, ECD, ECT2L, EEF2K, EFCAB13, EFCAB8, EFCC1, EGF, EHBP1L1, EHD3, EIF2AK1, EIF2B2, EIF3A, EIF3B, ELAPOR2, ELL, EMC3, EME1, EMID1, EML6, ENGASE, ENKUR, ENTREP3, EOLA2, EPB41L3, EPG5, EPHA6, EPHB2, EPRS1, EPS8, EPYC, ERBB4, ERC1, ERCC8, ERF, ERN1, ESCO1, ESF1, ESPL1, ESRRA, ESX1, ETAA1, ETV1, ETV7, EVC, EXD3, EYA4, F13A1, FAAP20, FADS6, FAM110A, FAM114A1, FAM117A, FAM117B, FAM13A, FAM168B, FAM20C, FAM216B, FAM81B, FANCI, FASTKD1, FAT1, FBF1, FBN2, FBN3, FBP1, FBXL13, FBXL5, FBXL6, FBXO2, FBXW4, FBXW5, FCAR, FCER1A, FCGBP, FCRL4, FDFT1, FDX2, FER1L6, FGD5, FGFR1, FGFRL1, FGG, FHIP2B, FHOD1, FILIP1, FKBP15, FLG, FLII, FLYWCH1, FMN1, FN1, FOLH1, FOLR3, FOSL1, FOXB2, FOXC1, FOXJ2, FOXK2, FOXP1, FRAS1, FREM1, FRG1, FRG2B, FRMD1, FRMPD3, FRYL, FSCN2, FSIP2, FXN, G6PC2, GAA, GABRP, GAK, GALNT15, GALR3, GAREM1, GAS6, GATA2, GATA4, GATB, GATD1, GBGT1, GBP6, GCA, GCC2, GCDH, GCNA, GEN1, GFI1, GFOD1, GGTLC2, GIMAP6, GJC2, GKAP1, GLB1L2, GMFB, GMPS, GNAI3, GNAQ, GOLGA2, GOLGA6B, GOLGA6D, GOLGA6L2, GOLGA8K, GOLGA8M, GOSR1, GPAT2, GPC3, GPCPD1, GPR55, GPR85, GPSM1, GPT, GPX6, GRAMD2A, GRAMD4, GRHL2, GRID2, GRID2IP, GRIN3A, GRM7, GSAP, GSDMD, GSK3A, GSN, GSR, GUSB, H1-6, H3-4, H4C11, HAPLN3, HAUS7, HAUS8, HCN2, HDAC10, HDAC5, HDGFL3, HEATR5B, HEATR6, HECTD3, HEG1, HELZ2, HEPACAM, HERC2, HIGD1C, HIP1R, HIVEP2, HK1, HLA-DQA1, HMCN1, HMGN5, HMGXB3, HMOX2, HNF1A, HNF4G, HNRNPA1, HNRNPCL1, HNRNPF, HORMAD1, HOXD9, HPS3, HR, HRC, HRCT1, HRNR, HS3ST4, HS6ST1, HSD17B13, HSD17B3, HSPBAP1, HSPD1, HSPH1, HTRA3, HYDIN, IARS1, IBA57, IBTK, ICMT, IDE, IDH2, IER5L, IFNA10, IFNG, IGF2R, IGFBP7, IGFLR1, IGFN1, IGHMBP2, IGSF10, IGSF8, IGSF9, IKZF2, IL12RB1, IL17RA, IL1B, IL20RA, IL22RA1, IL32, IL4I1, IMMT, IMPG1, INCA1, INO80D, INPP5J, INSR, INTS5, INTS7, IPO5, IQCF6, IQGAP3, IRAK2, IRAK3, IRF2, IRF2BP2, IRF6, ITGA10, ITGA2, ITGA7, ITGAD, ITGB4, ITGB6, ITIH3, ITPKC, IZUMO2, IZUMO3, KALRN, KARS1, KATNAL1, KATNAL2, KBTBD11, KCNH1, KCNH3, KCNK10, KCNMA1, KCNN2, KCNN3, KCTD20, KCTD8, KDM6B, KIAA0319, KIAA0319L, KIAA0586, KIAA0930, KIAA1217, KIAA1549, KIAA1755, KIAA1958, KIF13A, KIF1A, KIF1B, KIF1C, KIF24, KIF26A, KIF2C, KIF4B, KLF15, KLHL13, KLHL21, KLHL3, KLHL33, KLRB1, KMT2C, KMT2D, KNG1, KPNA4, KREMEN1, KREMEN2, KRI1, KRR1, KRT10, KRT2, KRT31, KRT33A, KRT6A, KRT74, KRT79, KRT84, KRTAP2-1, KRTAP4-5, KRTAP4-6, KRTAP4-7, KRTAP5-5, KRTAP5-7, L1CAM, L1TD1, LAMA5, LAMC1, LARGE2, LARS1, LARS2, LATS2, LBR, LCLAT1, LEFTY2, LEMD3, LFNG, LGALS1, LGI4, LGR4, LGSN, LHFPL7, LIAS, LILRB3, LILRB4, LIMA1, LIPM, LIPN, LMBRD2, LMCD1, LMNB2, LMTK2, LMTK3, LNP1, LNX1, LPAR5, LRCOL1, LRP1B, LRP2, LRP6, LRRC1, LRRC20, LRRC31, LRRC34, LRRC37A3, LRRIQ4, LRRTM4, LRTM3, LSMEM2, LTBP1, LTBP2, LTBP3, LYZL2, MACC1, MADCAM1, MAFA, MAGI1, MAGI2, MAMDC4, MAN2A2, MAN2C1, MANEA, MAP1LC3A, MAP2K3, MAP3K10, MAP3K15, MAP3K4, MAP3K5, MAP4K5, MAPK12, MAPK8IP1, MAPK8IP3, MAPKBP1, MARCHF7, MAST4, MATK, MBD3L5, MBIP, MBLAC1, MBNL1, MCAM, MCC, MCCC1, MCHR2, MCM6, MCM7, MCMBP, MCMDC2, MCOLN1, MCOLN3, MDK, ME1, ME2, MED23, MED26, MEF2A, MEF2D, MEGF10, MEIOC, MEIOSIN, MEMO1, MEOX2, MEPE, MESP2, MET, METTL1, METTL2B, MEX3C, MEX3D, MFAP3, MFGE8, MGAT4D, MIA2, MICAL2, MICALL2, MID1, MIEF2, MIER2, MIIP, MISO1, MKKS, MMEL1, MMP20, MMP21, MMP8, MMUT, MN1, MNX1, MOAP1, MORC3, MPC2, MPDZ, MPND, MPP2, MPP4, MPRIP, MPV17L, MR1, MROH2B, MROH6, MROH8, MRPS27, MRPS7, MS4A6E, MSANTD2, MSH2, MSH6, MSRB3, MST1, MST1R, MTCL1, MTCL2, MTMR6, MTOR, MTREX, MUC12, MUC16, MUC17, MUC19, MUC20, MUC3A, MUC4, MUC5AC, MUC5B, MUC6, MUC7, MXI1, MYBBP1A, MYBL2, MYCBP2, MYCBPAP, MYCN, MYH15, MYH6, MYH7B, MYH9, MYO10, MYO15B, MYO16, MYO18B, MYO1G, MYO3B, MYO7A, MYOF, MYOM2, MYOM3, N4BP2L2, NACA, NADK, NAP1L2, NAPSA, NAV2, NAV3, NBEAL2, NBPF1, NBPF10, NBPF15, NBPF9, NCAPG2, NCLN, NCOA2, NCOA3, NCOR2, NDRG2, NDST1, NDST2, NEB, NEK11, NEK7, NEK8, NEK9, NETO1, NFE2L1, NFX1, NHLRC2, NHSL3, NIBAN1, NID1, NISCH, NKX2-4, NKX2-8, NLRP3, NLRP4, NLRP5, NLRX1, NMS, NMT2, NOC2L, NOC3L, NOL9, NOP56, NOP9, NOTCH1, NPC1, NPHP4, NPRL3, NPY4R, NR1D2, NRDE2, NRG1, NRTN, NRXN1, NSD1, NSRP1, NTSR1, NUP153, NUP98, NUSAP1, NXF2, NXPE1, NXPE3, OAS1, OAS3, OAZ1, OBP2B, OBSCN, OBSL1, OC90, OCA2, ODAD2, OFD1, OGA, OGDHL, OGFR, OIP5, OLFML2A, ONECUT3, OR11H2, OR2A5, OR2T12, OR2T2, OR2T33, OR2T35, OR2T4, OR4D6, OR5H1, OR5K3, OR6C76, OR6K6, OR7D2, ORM1, ORM2, OSBPL10, OSBPL2, OSBPL8, OTOP1, OTUD4, OTX1, OVGP1, OVOL3, P2RY6, P3H2, P4HA3, P4HTM, PABPC1, PABPC3, PAGR1, PAK5, PALLD, PALM2AKAP2, PAQR7, PARP1, PARP10, PARP14, PARP3, PARP4, PAX4, PBRM1, PBXIP1, PCDH11Y, PCDH12, PCDH15, PCDH8, PCDHB10, PCDHB11, PCDHB13, PCDHB2, PCDHB3, PCM1, PCNX2, PCNX3, PCNX4, PCOLCE, PCSK5, PDCD7, PDE3A, PDE4A, PDE4DIP, PDGFA, PDGFB, PDLIM2, PDLIM5, PDPR, PDS5A, PDXP, PDZD2, PDZRN3, PEAK1, PER2, PERM1, PEX14, PEX5, PEX5L, PFDN5, PFKFB3, PFKP, PGD, PGGHG, PGM2L1, PHF20L1, PHF21A, PHLDA1, PI4KA, PIAS1, PIBF1, PICK1, PIEZO1, PIEZO2, PIGG, PIGU, PIK3R4, PIK3R6, PIWIL2, PJA2, PKD1L3, PKDREJ, PKHD1L1, PKN1, PKP3, PLA2G2A, PLA2R1, PLBD1, PLCE1, PLCH1, PLCH2, PLEC, PLEKHA2, PLEKHA4, PLEKHN1, PLG, PLIN4, PLPP1, PLPPR3, PMS2, PNPLA6, PNRC1, PODXL, POLD3, POLE, POLN, POLQ, POLR3E, POM121L2, POP1, POP5, POTEC, POTEF, POTEG, POTEI, POTEJ, POTEM, POU4F2, POU6F2, PPFIA4, PPOX, PPP1R13B, PPP1R36, PPP1R3E, PPP2R2B, PPP2R3A, PRAG1, PRAMEF1, PRAMEF10, PRAMEF17, PRAMEF2, PRAMEF26, PRAMEF33, PRB1, PRDM10, PRDM13, PRDM16, PRDM9, PREX1, PRG4, PRKAG3, PRKCG, PRKCZ, PRODH2, PROSER3, PRPF38A, PRPF6, PRPF8, PRR18, PRR27, PRR30, PRSS35, PRSS38, PRTN3, PRUNE2, PSG4, PSG9, PSMD2, PSMD5, PSPN, PSTPIP1, PTAR1, PTBP1, PTGR1, PTH2R, PTP4A2, PTPN23, PTPRA, PTPRF, PTPRG, PTPRO, PTX4, PURG, PUS7, PXDNL, PYHIN1, PZP, QARS1, QPCT, QRICH2, RAB40A, RABL2A, RAD17, RAD21, RAD21L1, RAD9A, RADIL, RALY, RANBP10, RANBP9, RAPGEF5, RASSF4, RAVER1, RB1CC1, RBBP6, RBM20, RBM25, RBM26, RBMX, RC3H2, RDX, RECQL5, REG3A, RELN, RERE, REST, REV3L, REXO1, RFX8, RGMB, RGPD4, RHCE, RHPN1, RHPN2, RIC1, RIF1, RIGI, RIMBP3, RIN3, RIPK2, RIT2, RLIM, RNF145, RNF149, RNF170, RNGTT, RNPC3, ROR2, RP1L1, RP2, RPH3AL, RPL29, RPP38, RPP40, RPRD1A, RPS27L, RPS6KA1, RPS6KA5, RPUSD1, RREB1, RSPH14, RSPH6A, RTN4, RTP4, RUNDC1, RUNX2, RXFP4, RYR3, S100A16, SACK1B, SACK1D, SALL1, SANBR, SCAF1, SCAMP2, SCARB2, SCFD2, SCIN, SCMH1, SCUBE1, SCYL3, SDC3, SDHA, SEC16A, SEC24D, SEC31A, SEC63, SEL1L3, SEMA3F, SEMG2, SEPTIN12, SEPTIN14, SEPTIN7, SESN2, SETX, SFT2D2, SGCD, SGK1, SGK2, SH2B3, SH2D4B, SH3GLB2, SH3RF1, SHC4, SHCBP1, SHCBP1L, SHF, SHISA8, SHLD2, SHOX2, SHROOM3, SIGLEC1, SIGMAR1, SIX6, SKA1, SKA3, SKAP2, SKIC3, SLAMF6, SLAMF7, SLC10A5, SLC12A3, SLC15A1, SLC18A1, SLC22A15, SLC22A9, SLC25A36, SLC25A40, SLC26A6, SLC2A14, SLC34A2, SLC35F6, SLC35G3, SLC35G5, SLC38A10, SLC38A12, SLC39A11, SLC39A12, SLC39A4, SLC43A2, SLC44A5, SLC46A1, SLC4A2, SLC4A9, SLC67A1, SLC6A3, SLC6A4, SLC6A5, SLC9A4, SLC9B1, SLC9C1, SLCO1A2, SMARCA2, SMPD1, SMPDL3A, SMYD3, SMYD5, SNRNP200, SNX16, SORCS3, SORD, SOS2, SP100, SP9, SPAG11B, SPAG17, SPAG8, SPAST, SPATA16, SPATA3, SPATA31A1, SPATA31A6, SPATA31A7, SPATA31D4, SPATA31F1, SPATA31F3, SPATS2L, SPC25, SPDYE5, SPDYE6, SPEF2, SPEM1, SPEN, SPIC, SPIRE2, SPMIP5, SPNS2, SPO11, SPTB, SPTBN1, SQSTM1, SRD5A1, SRD5A3, SREBF2, SRGAP2, SRRD, SRRM2, SSC5D, SSH1, ST18, STARD9, STAT4, STK33, STRADA, SUN2, SUPT3H, SUSD2, SUSD4, SVEP1, SVOP, SYDE2, SYN3, SYNE1, SYNE2, SYNM, TACC2, TACR2, TACR3, TAF1L, TAGAP, TANGO6, TAOK3, TARBP1, TAS2R10, TAS2R7, TAS2R8, TAS2R9, TBC1D2, TBC1D3F, TBC1D3I, TBCC, TBL1X, TBP, TBX1, TBX15, TBX19, TBXA2R, TCAF2, TCF20, TCHH, TCP11L1, TCTN2, TDG, TECPR1, TEKTIP1, TEKTL1, TENM1, TENM2, TENT5A, TEP1, TERF1, TEX11, TEX15, TEX30, TGFBR3, TGM2, TGM6, THADA, THAP12, THOP1, THRAP3, THSD7A, THSD7B, THUMPD2, TIE1, TIGD2, TIMD4, TLE2, TM2D3, TMC6, TMCO1, TMCO5A, TMEM121B, TMEM132E, TMEM161B, TMEM237, TMEM51, TMEM54, TMEM64, TMEM74B, TMEM87A, TMPRSS13, TMPRSS4, TMPRSS7, TMPRSS9, TMTC3, TNFRSF13C, TNFRSF18, TNFRSF1B, TNIP2, TNIP3, TNK1, TNK2, TNNC1, TNPO1, TNRC18, TNRC6C, TP53BP1, TPK1, TPP1, TPRA1, TRAF1, TRAF4, TRAK2, TRANK1, TRDN, TRIM11, TRIM28, TRIM35, TRIM37, TRIM49, TRIM54, TRIM56, TRIOBP, TRIR, TRMT5, TROAP, TRPC1, TRPC4, TRPV1, TRPV3, TRRAP, TSC1, TSPY1, TSPY2, TSPY4, TTC13, TTC21A, TTC34, TTC7B, TTC9, TTLL12, TTN, TUBA8, TUBB2A, TUBB2B, TUBB8B, TUBD1, TUBGCP6, TUT7, TWNK, TXNDC17, TXNDC2, TXNDC9, TYW1B, U2SURP, UBA3, UBAP1L, UBE3B, UBE4B, UBR5, UBR7, UBXN11, UEVLD, UGT2B17, UMPS, UPF3A, UQCRFS1, URI1, USE1, USF3, USH1C, USH2A, USHBP1, USP17L18, USP20, USP24, USP6, USP9Y, UTY, UVSSA, VCX, VCX2, VCX3A, VEGFC, VNN1, VPS11, VPS13D, VPS35, VPS53, VPS54, VSIG10, VSIG2, VSX1, VWA1, VWA2, VWA3A, VWA5B2, WDFY3, WDR33, WDR36, WDR59, WDR64, WDR89, WDR97, WFS1, WIPF3, WNK1, WNK2, WNT11, WSCD1, XAB2, XPO4, XPO6, XRCC4, YEATS2, YJU2B, ZBED8L, ZBTB11, ZBTB14, ZBTB2, ZBTB21, ZBTB34, ZCCHC2, ZDHHC11, ZDHHC11B, ZEB2, ZFHX3, ZFP36L2, ZFP64, ZFYVE1, ZGRF1, ZMYND15, ZNF135, ZNF141, ZNF148, ZNF154, ZNF18, ZNF195, ZNF202, ZNF208, ZNF225, ZNF257, ZNF28, ZNF280C, ZNF287, ZNF319, ZNF335, ZNF341, ZNF384, ZNF425, ZNF467, ZNF468, ZNF469, ZNF474, ZNF484, ZNF512B, ZNF514, ZNF519, ZNF561, ZNF592, ZNF598, ZNF648, ZNF658, ZNF662, ZNF678, ZNF705A, ZNF705B, ZNF710, ZNF716, ZNF717, ZNF718, ZNF778, ZNF783, ZNF827, ZNF831, ZNF841, ZNF844, ZNF852, ZNF862, ZNF880, ZNF91, ZNFX1, ZNRF3, ZP1, ZPBP2, ZRANB3, ZSCAN2, ZSCAN5C, ZSWIM1, ZSWIM3, ZSWIM5, ZXDC, ZZZ3

Column: Table3.XLSX-Sheet1-HGNC
Caption: Click here for additional data file
Genes (1813): A3GALT2, AARD, AARS1, AASS, ABCA1, ABCA10, ABCA5, ABCA7, ABCA8, ABCB8, ABCB9, ABI3BP, ABLIM2, ACACA, ACACB, ACADSB, ACAN, ACAP3, ACE, ACKR1, ACOT2, ACR, ACSBG1, ACSS2, ACTBL2, ADAM10, ADAM12, ADAMTS1, ADAMTS13, ADAMTS15, ADAMTS18, ADAMTS6, ADAMTS7, ADAMTS9, ADARB2, ADCK5, ADCY2, ADCY5, ADGRD1, ADGRD2, ADGRE2, ADGRG6, ADIPOQ, ADRB3, AFDN, AGRN, AGTPBP1, AHNAK, AHNAK2, AIG1, AJM1, AK7, AKAP12, AKAP8L, AKAP9, AKNA, AKNAD1, AKR1C8, ALDH3B2, ALDH7A1, ALMS1, ALPG, ALPP, AMPD1, AMPD3, ANAPC1, ANGPT1, ANHX, ANK3, ANKMY2, ANKRD13B, ANKRD17, ANKRD18B, ANKRD30BL, ANKRD36, ANKRD36B, ANKRD36C, ANKRD46, ANKRD53, ANKRD6, ANKRD66, ANO10, ANO6, ANTXRL, ANXA5, AP1G2, AP3B1, AP3S1, APBB1, APOA2, APOA4, APOB, APOBEC3A, APOC4, APOF, APOH, APP, APTX, AQP12A, AQP7, AQR, ARAP2, ARCN1, ARHGAP17, ARHGAP4, ARHGEF10, ARHGEF17, ARHGEF18, ARID1B, ARID5B, ARL14EPL, ARMC9, ARNT, ARRDC2, ARSB, ARSD, ARSJ, ASB10, ASB14, ASB17, ASCL1, ASPM, ASPN, ASTN2, ATG2A, ATG2B, ATMIN, ATN1, ATP10A, ATP11A, ATP1A4, ATP2B2, ATP2C2, ATP5MC3, ATP6V0A4, ATP7A, ATP7B, ATP8B3, ATR, ATXN1, AUTS2, AVPR1A, B4GALNT2, B4GALT3, BAIAP2L2, BANP, BAP1, BAZ1B, BCAR3, BCL11A, BCL2L12, BCL7C, BCL9L, BCR, BEND4, BICD2, BICRA, BIN1, BIVM-ERCC5, BLTP3B, BMP6, BMP8B, BMPR2, BNC2, BNIP5, BOC, BOD1L1, BPI, BPIFB2, BPIFB6, BPTF, BRD1, BRD8, BRF1, BRI3BP, BRICD5, BRSK1, BSN, BTBD16, BTN3A1, BTNL9, BUB1, BZW1, BZW2, C10orf88, C17orf107, C17orf78, C19orf38, C1QL3, C1orf56, C20orf203, C21orf140, C2CD3, C2CD5, C2orf15, C5, C6orf120, C9orf43, C9orf50, CABIN1, CACNA1D, CACNA2D1, CACNB2, CADM1, CALML3, CALML4, CALML6, CAMSAP1, CAMSAP3, CAP1, CAPN9, CARMIL3, CASKIN2, CASP2, CASP5, CASP8AP2, CASQ1, CAST, CATIP, CATSPER2, CATSPERD, CATSPERQ, CBX4, CBX7, CCDC13, CCDC166, CCDC169-SOHLH2, CCDC180, CCDC191, CCDC30, CCDC57, CCDC69, CCDC85A, CCDC88C, CCDC9, CCIN, CCR10, CD163, CD163L1, CD226, CD276, CD2AP, CD5L, CD82, CDC14A, CDC42BPB, CDCP2, CDH13, CDH15, CDH22, CDHR5, CDK17, CDK5RAP1, CDKL5, CDS2, CEACAM20, CELF2, CELF3, CELSR3, CEMIP2, CENPF, CENPM, CEP126, CEP128, CEP131, CEP170, CEP170B, CEP192, CEP290, CEP295NL, CEP57, CEP70, CERT1, CES1, CES5A, CFAP161, CFAP221, CFAP46, CFH, CFL2, CFTR, CGB2, CGNL1, CHAT, CHD4, CHD5, CHD6, CHD7, CHIA, CHPT1, CHRM4, CHRNA3, CHRNB1, CIB4, CIMAP1A, CIMIP2A, CIPC, CISH, CIT, CIZ1, CLEC11A, CLEC18B, CLHC1, CLIC6, CLK4, CLN6, CLNS1A, CLPX, CLSTN1, CMC2, CMIP, CMPK1, CMPK2, CMYA5, CNBD2, CNDP1, CNNM2, CNOT1, CNOT3, CNOT6L, CNTN4, CNTNAP3, CNTNAP3B, CNTNAP5, COG5, COG6, COL10A1, COL12A1, COL15A1, COL18A1, COL20A1, COL24A1, COL27A1, COL4A3, COL6A6, COL8A2, COMMD7, COPS9, COQ3, COQ8A, CPA4, CPAP, CPE, CPLANE1, CPTP, CPXM2, CRAMP1, CRBN, CREBBP, CRHR1, CRIPTO, CRISPLD1, CRP, CRTAC1, CRTAP, CRTC3, CRYBG2, CSE1L, CSKMT, CSNK1D, CSTL1, CT47B1, CTAGE6, CTAGE8, CTC1, CTSB, CTU2, CUL2, CUL9, CUX2, CWF19L2, CXCL2, CXXC4, CYB5B, CYLC1, CYP26C1, CYP2A13, CYP2A6, CYP2A7, CYP2D6, CYP2J2, CYP4A11, CYP4A22, CYP4F2, CYTIP, DAG1, DAP3, DCAF6, DCHS2, DCLK1, DCP1B, DCT, DCXR, DDC, DDOST, DDX11, DDX20, DDX23, DDX41, DDX54, DDX60L, DEFB119, DENND3, DENND4B, DENND5A, DFFB, DGAT1, DGCR6, DHDH, DHX35, DHX37, DHX58, DHX9, DIAPH3, DIDO1, DISP1, DLG5, DLX6, DMAP1, DMBT1, DMKN, DMP1, DMRTA2, DMXL2, DNA2, DNAAF5, DNAH1, DNAH10, DNAH11, DNAH12, DNAH14, DNAH17, DNAH2, DNAH5, DNAH7, DNAH8, DNAI2, DNAI3, DNAI4, DNAI7, DNAJB7, DNAJC13, DNMT1, DNMT3L, DOC2A, DOCK10, DOCK4, DOT1L, DPEP1, DPEP3, DPP4, DPY19L2, DROSHA, DSC1, DSCAM, DST, DTHD1, DUSP8, DYNC1LI1, DYNC2H1, DYSF, E4F1, ECD, ECT2L, EEF2K, EFCAB13, EFCC1, EGF, EHD3, EIF2AK1, EIF2B2, EIF3A, EIF3B, ELAPOR2, ELL, ELOA2, EMC3, EME1, EMID1, EML6, ENGASE, ENKUR, ENTREP3, EOLA2, EPB41L3, EPG5, EPHA6, EPHB2, EPRS1, EPS8, EPYC, ERBB4, ERC1, ERCC5, ERCC8, ERF, ERN1, ERV3-1, ESCO1, ESF1, ESPL1, ESRRA, ESX1, ETAA1, ETV1, ETV7, EVC, EXD3, EYA4, F11, F13A1, F2RL2, FAAP20, FADS6, FAM110A, FAM114A1, FAM117A, FAM117B, FAM13A, FAM168B, FAM20C, FAM216B, FAM222A, FAM81B, FANCI, FASTKD1, FAT1, FBF1, FBN2, FBN3, FBP1, FBXL13, FBXL5, FBXL6, FBXO2, FBXW4, FBXW5, FCAR, FCER1A, FCGBP, FCRL4, FDFT1, FDX2, FER1L6, FGD5, FGFR1, FGFRL1, FGG, FHIP2B, FHOD1, FILIP1, FKBP15, FLG, FLII, FLYWCH1, FMN1, FN1, FNDC9, FOLH1, FOLR3, FOSL1, FOXB2, FOXC1, FOXD3, FOXJ2, FOXK2, FOXP1, FRAS1, FREM1, FRG1, FRG2B, FRMD1, FRMPD3, FRYL, FSCN2, FSIP2, FXN, G6PC2, GAA, GABRP, GAK, GALNT15, GALR3, GAREM1, GAS6, GATA2, GATA4, GATB, GATD1, GBGT1, GBP6, GCA, GCC2, GCDH, GCNA, GEN1, GFI1, GFOD1, GGTLC2, GIMAP6, GJC2, GKAP1, GLB1L2, GMFB, GMPS, GNAI3, GNAQ, GOLGA2, GOLGA6B, GOLGA6D, GOLGA6L2, GOLGA8K, GOLGA8M, GOSR1, GPAT2, GPC3, GPCPD1, GPER1, GPR27, GPR55, GPR85, GPSM1, GPT, GPX2, GPX6, GRAMD2A, GRAMD4, GRHL2, GRID2, GRID2IP, GRIN3A, GRM7, GSAP, GSDMD, GSK3A, GSN, GSR, GTPBP2, GUSB, H1-6, H3-4, H4C11, HAPLN3, HAUS7, HAUS8, HCN2, HDAC10, HDAC5, HDGFL3, HEATR1, HEATR5B, HEATR6, HECTD3, HEG1, HELZ2, HEPACAM, HERC2, HIGD1C, HIP1R, HIVEP2, HK1, HLA-DQA1, HMCN1, HMGN5, HMGXB3, HMOX2, HNF1A, HNF4G, HNRNPA1, HNRNPCL1, HNRNPF, HORMAD1, HOXD9, HPS3, HR, HRC, HRCT1, HRNR, HS3ST4, HS6ST1, HSD17B13, HSD17B3, HSPBAP1, HSPD1, HSPH1, HTRA3, HYDIN, IARS1, IBA57, IBTK, ICMT, IDE, IDH2, IER5L, IFNA10, IFNG, IFT140, IGF2R, IGFBP7, IGFLR1, IGFN1, IGHMBP2, IGSF10, IGSF8, IGSF9, IKZF2, IL12RB1, IL17RA, IL1B, IL20RA, IL22RA1, IL32, IL4I1, IMMT, IMPG1, INCA1, INO80D, INPP5J, INSR, INTS5, INTS7, IPO5, IQCF6, IQGAP3, IRAK2, IRAK3, IRF2, IRF2BP2, IRF6, ITGA10, ITGA2, ITGA7, ITGAD, ITGB4, ITGB6, ITIH3, ITPKC, IZUMO2, IZUMO3, KALRN, KARS1, KATNAL1, KBTBD11, KCNH1, KCNH3, KCNK10, KCNMA1, KCNMB1, KCNN2, KCNN3, KCTD20, KCTD21, KCTD8, KDM6B, KIAA0319, KIAA0319L, KIAA0586, KIAA0930, KIAA1217, KIAA1549, KIAA1755, KIAA1958, KIF13A, KIF1A, KIF1B, KIF1C, KIF24, KIF26A, KIF2C, KIF4B, KLF15, KLHL13, KLHL21, KLHL3, KLHL33, KLRB1, KMT2C, KMT2D, KNG1, KPNA4, KREMEN1, KREMEN2, KRI1, KRR1, KRT10, KRT2, KRT31, KRT33A, KRT6A, KRT74, KRT79, KRT84, KRTAP10-10, KRTAP10-2, KRTAP10-4, KRTAP10-7, KRTAP2-1, KRTAP4-5, KRTAP4-6, KRTAP4-7, KRTAP5-5, KRTAP5-7, L1CAM, L1TD1, LAMA5, LAMC1, LARGE2, LARS1, LARS2, LATS2, LBR, LCLAT1, LEFTY2, LEMD3, LFNG, LGALS1, LGI4, LGR4, LGSN, LHFPL7, LIAS, LILRB3, LILRB4, LIMA1, LIPM, LIPN, LMBRD2, LMCD1, LMNB2, LMTK2, LMTK3, LNP1, LNX1, LOC102724197, LPAR5, LRCOL1, LRP1B, LRP2, LRP6, LRRC1, LRRC20, LRRC31, LRRC34, LRRC37A3, LRRC53, LRRIQ4, LRRTM1, LRRTM4, LRTM3, LSMEM2, LTBP1, LTBP2, LTBP3, LUC7L2, LURAP1L, LYZL2, MACC1, MADCAM1, MAFA, MAGI1, MAGI2, MAMDC4, MAN2A2, MAN2C1, MANEA, MAP1LC3A, MAP2K3, MAP3K10, MAP3K15, MAP3K4, MAP3K5, MAP4K5, MAPK12, MAPK8IP1, MAPK8IP3, MAPKBP1, MAST4, MATK, MBD3L5, MBIP, MBLAC1, MBNL1, MCAM, MCC, MCCC1, MCHR2, MCM6, MCM7, MCMBP, MCMDC2, MCOLN1, MCOLN3, MDK, ME1, ME2, MED23, MED26, MEF2A, MEF2D, MEGF10, MEIOC, MEIOSIN, MEMO1, MEOX2, MEPE, MESP2, MET, METTL1, METTL2B, MEX3C, MEX3D, MFAP3, MFGE8, MGAT4D, MIA2, MICAL2, MICALL2, MID1, MIEF2, MIER2, MIIP, MISO1, MKKS, MMEL1, MMP20, MMP21, MMP8, MMUT, MN1, MNX1, MOAP1, MORC3, MPC2, MPDZ, MPND, MPP2, MPP4, MPRIP, MPV17L, MR1, MROH2B, MROH6, MROH8, MRPS27, MRPS7, MS4A6E, MSANTD2, MSH2, MSH6, MSRB3, MST1, MST1R, MTCL1, MTCL2, MTMR6, MTOR, MTREX, MUC12, MUC16, MUC17, MUC19, MUC20, MUC3A, MUC4, MUC5AC, MUC5B, MUC6, MUC7, MXI1, MYBBP1A, MYBL2, MYCBP2, MYCBPAP, MYCN, MYH1, MYH15, MYH2, MYH6, MYH7B, MYH9, MYO10, MYO15B, MYO16, MYO18B, MYO1G, MYO3B, MYO7A, MYOF, MYOM2, MYOM3, MZF1, N4BP2L2, NACA, NADK, NAP1L2, NAPSA, NAV2, NAV3, NBEAL2, NBPF1, NBPF10, NBPF15, NBPF9, NCAM1, NCAPG2, NCLN, NCOA2, NCOA3, NCOR2, NDRG2, NDST1, NDST2, NEB, NEK11, NEK7, NEK8, NEK9, NETO1, NFE2L1, NFX1, NHLRC2, NHSL3, NIBAN1, NID1, NISCH, NKX2-1, NKX2-4, NKX2-8, NLRP3, NLRP4, NLRP5, NLRX1, NMS, NMT2, NOC2L, NOC3L, NOL9, NOP56, NOP9, NOTCH1, NPC1, NPHP4, NPRL3, NPY4R, NR1D2, NRDE2, NRG1, NRTN, NRXN1, NSD1, NSRP1, NTSR1, NUP153, NUP98, NUSAP1, NUTM2B, NXF2, NXPE1, NXPE3, OAS1, OAS3, OAZ1, OBP2B, OBSCN, OBSL1, OC90, OCA2, ODAD2, OFD1, OGA, OGDHL, OGFR, OIP5, OLFML2A, ONECUT3, OR11H2, OR2A5, OR2L2, OR2L8, OR2T12, OR2T2, OR2T33, OR2T35, OR2T4, OR4D6, OR5H1, OR5K3, OR6C76, OR6K6, OR7D2, ORM1, ORM2, OSBPL10, OSBPL2, OSBPL8, OTOP1, OTUD4, OTX1, OVCH1, OVGP1, OVOL3, OXCT2, P2RY11, P2RY6, P3H2, P4HA3, P4HTM, PABPC1, PABPC3, PAGR1, PAK5, PALLD, PALM2AKAP2, PAQR7, PARP1, PARP10, PARP14, PARP3, PARP4, PAX4, PBRM1, PBXIP1, PCDH11Y, PCDH12, PCDH15, PCDH8, PCDHA10, PCDHA12, PCDHA3, PCDHA8, PCDHB10, PCDHB11, PCDHB13, PCDHB2, PCDHB3, PCM1, PCNX2, PCNX3, PCNX4, PCOLCE, PCSK5, PDCD7, PDE3A, PDE4A, PDE4DIP, PDGFA, PDGFB, PDLIM2, PDLIM5, PDPR, PDS5A, PDXP, PDZD2, PDZRN3, PEAK1, PEG3, PER2, PERM1, PEX14, PEX5, PEX5L, PFDN5, PFKP, PFN1, PGBDF, PGD, PGGHG, PGM2L1, PHF20L1, PHF21A, PHLDA1, PI4KA, PIAS1, PIBF1, PICK1, PIEZO1, PIEZO2, PIGG, PIGU, PIK3R4, PIK3R6, PIWIL2, PJA2, PKD1L3, PKDREJ, PKHD1L1, PKN1, PKP3, PLA2G2A, PLA2R1, PLBD1, PLCE1, PLCH1, PLCH2, PLEC, PLEKHA2, PLEKHA4, PLEKHN1, PLG, PLIN4, PLPP1, PLPPR3, PLSCR3, PMS2, PNPLA6, PNRC1, PODXL, POLD3, POLE, POLN, POLQ, POLR3E, POM121L2, POP1, POP5, POTEC, POTEF, POTEG, POTEI, POTEJ, POTEM, POU4F2, POU6F2, PPFIA4, PPOX, PPP1R13B, PPP1R36, PPP1R3D, PPP1R3E, PPP2R2B, PPP2R3A, PRAG1, PRAMEF1, PRAMEF10, PRAMEF17, PRAMEF2, PRAMEF25, PRAMEF33, PRB1, PRDM10, PRDM13, PRDM16, PRDM9, PREX1, PRG4, PRH2, PRKAG3, PRKCG, PRKCZ, PRODH2, PROSER3, PRPF38A, PRPF6, PRPF8, PRPH, PRR18, PRR27, PRR30, PRSS3, PRSS35, PRSS38, PRTN3, PRUNE2, PSG4, PSG9, PSMD2, PSMD5, PSPN, PSTPIP1, PTAR1, PTBP1, PTCH1, PTGR1, PTH2R, PTP4A2, PTPN22, PTPN23, PTPRA, PTPRF, PTPRG, PTPRK, PTPRO, PTX4, PURG, PUS7, PXDNL, PYHIN1, PZP, QPCT, QRICH2, RAB40A, RABL2A, RAD17, RAD21, RAD21L1, RAD9A, RADIL, RALY, RANBP10, RANBP9, RAPGEF5, RASSF4, RAVER1, RB1CC1, RBBP6, RBM20, RBM25, RBM26, RBM5, RBMX, RC3H2, RDX, RECQL, RECQL5, REG3A, RELL2, RELN, RERE, REST, RETREG1, REV3L, REXO1, RFPL3, RFX2, RFX8, RGMB, RGPD4, RGS11, RHCE, RHPN1, RHPN2, RIC1, RIF1, RIGI, RIMBP3, RIN3, RIPK2, RIT2, RLIM, RMDN2, RNF145, RNF149, RNF170, RNGTT, RNPC3, ROR2, RP1L1, RP2, RPH3AL, RPL29, RPP38, RPP40, RPRD1A, RPS27L, RPS6KA1, RPS6KA5, RPUSD1, RREB1, RSKR, RSPH14, RSPH6A, RTN4, RTP4, RUFY1, RUNDC1, RUNX2, RXFP4, RYR3, S100A16, S100A7A, SAA2-SAA4, SACK1B, SACK1D, SACK1G, SALL1, SANBR, SCAF1, SCAMP2, SCARB2, SCFD2, SCGB2B2, SCIN, SCMH1, SCUBE1, SCYL3, SDC3, SDHA, SEC16A, SEC16B, SEC24D, SEC31A, SEC63, SEL1L3, SEMA3F, SEMG2, SESN2, SETX, SFT2D2, SGCD, SGK1, SGK2, SH2B3, SH2D4B, SH3GLB2, SH3RF1, SHC4, SHCBP1, SHCBP1L, SHF, SHISA8, SHLD2, SHOX2, SHROOM3, SIGLEC1, SIGLEC10, SIGMAR1, SIX6, SKA1, SKA3, SKAP2, SKIC3, SLAMF6, SLAMF7, SLC10A5, SLC12A3, SLC15A1, SLC18A1, SLC22A15, SLC22A9, SLC25A36, SLC25A40, SLC26A1, SLC26A6, SLC2A14, SLC34A2, SLC35F6, SLC35G3, SLC35G5, SLC38A10, SLC38A12, SLC39A11, SLC39A12, SLC39A4, SLC43A2, SLC44A5, SLC46A1, SLC4A2, SLC4A9, SLC67A1, SLC6A3, SLC6A4, SLC6A5, SLC9A4, SLC9B1, SLC9C1, SLCO1A2, SMARCA2, SMC4, SMPD1, SMPDL3A, SMYD3, SMYD5, SNRNP200, SNX16, SORCS3, SORD, SOS2, SP100, SP9, SPAG11B, SPAG17, SPAG8, SPAST, SPATA16, SPATA3, SPATA31A1, SPATA31A6, SPATA31A7, SPATA31D4, SPATA31F1, SPATA31F3, SPATS2L, SPC25, SPDYE1, SPDYE5, SPDYE6, SPEF2, SPEM1, SPEN, SPIC, SPIRE2, SPMIP5, SPNS2, SPO11, SPTB, SPTBN1, SQSTM1, SRD5A1, SRD5A3, SREBF2, SRGAP2, SRRD, SRRM2, SSC5D, SSH1, ST18, STARD9, STAT4, STEAP3, STK33, STRADA, SUCNR1, SUN2, SUPT3H, SUSD2, SUSD4, SVEP1, SVOP, SYDE2, SYN3, SYNE1, SYNE2, SYNM, TACC2, TACR2, TACR3, TAF1L, TAGAP, TANGO6, TAOK3, TARBP1, TAS2R10, TAS2R30, TAS2R46, TAS2R7, TAS2R8, TAS2R9, TBC1D2, TBC1D3C, TBC1D3G, TBCC, TBL1X, TBP, TBX1, TBX15, TBX19, TBXA2R, TCAF2, TCF20, TCHH, TCP11L1, TCTN2, TDG, TECPR1, TEKTIP1, TEKTL1, TENM1, TENM2, TENT5A, TEP1, TERF1, TEX11, TEX15, TEX30, TEX47, TGFBR3, TGM2, TGM6, THADA, THAP11, THAP12, THBS2, THOP1, THRAP3, THSD7A, THSD7B, THUMPD2, TIE1, TIGD2, TIMD4, TLE2, TM2D3, TMC3, TMC6, TMCO1, TMCO5A, TMEM121B, TMEM132E, TMEM161B, TMEM237, TMEM51, TMEM54, TMEM64, TMEM74B, TMEM82, TMEM87A, TMPRSS13, TMPRSS4, TMPRSS7, TMPRSS9, TMTC3, TNFRSF13C, TNFRSF18, TNFRSF1B, TNIP2, TNIP3, TNK1, TNK2, TNNC1, TNPO1, TNRC18, TNRC6C, TP53BP1, TPK1, TPP1, TPRA1, TRAF1, TRAF4, TRAK2, TRANK1, TRDN, TRIM11, TRIM28, TRIM35, TRIM37, TRIM49, TRIM54, TRIM56, TRIOBP, TRIR, TRMT2A, TRMT5, TROAP, TRPC1, TRPC4, TRPV1, TRPV3, TRRAP, TSC1, TSPY1, TSPY2, TSPY4, TSSK2, TTC13, TTC21A, TTC28, TTC34, TTC4, TTC7B, TTC9, TTLL12, TTN, TUBA8, TUBB2A, TUBB2B, TUBB8B, TUBD1, TUBGCP6, TUT7, TWNK, TXNDC17, TXNDC2, TXNDC9, TYW1B, U2SURP, UBA3, UBAP1L, UBE3B, UBE4B, UBR5, UBR7, UBXN11, UEVLD, UGT1A1, UGT2A1, UGT2B17, UMAD1, UMPS, UNK, UPF3A, UPK1A, UQCRFS1, URI1, USE1, USF3, USH1C, USH2A, USHBP1, USP17L18, USP20, USP24, USP6, USP9Y, UTY, UVSSA, VCX, VCX2, VCX3A, VEGFC, VNN1, VPS11, VPS13D, VPS35, VPS53, VPS54, VSIG10, VSIG2, VSX1, VWA1, VWA2, VWA3A, VWA5B2, WDFY3, WDR33, WDR36, WDR59, WDR64, WDR89, WDR97, WFS1, WIPF3, WLS, WNK1, WNT11, WSCD1, XAB2, XPO4, XPO6, XRCC4, YEATS2, YJU2B, YRDC, ZBED6, ZBED8L, ZBTB11, ZBTB14, ZBTB2, ZBTB21, ZBTB34, ZCCHC2, ZDHHC11, ZDHHC11B, ZEB2, ZFHX3, ZFP36L2, ZFP64, ZFYVE1, ZGRF1, ZMYND15, ZNF135, ZNF141, ZNF148, ZNF154, ZNF18, ZNF195, ZNF202, ZNF208, ZNF225, ZNF257, ZNF28, ZNF280C, ZNF287, ZNF319, ZNF335, ZNF341, ZNF35, ZNF384, ZNF425, ZNF467, ZNF468, ZNF469, ZNF474, ZNF484, ZNF512B, ZNF514, ZNF519, ZNF561, ZNF592, ZNF598, ZNF648, ZNF658, ZNF662, ZNF678, ZNF705A, ZNF705B, ZNF71, ZNF710, ZNF716, ZNF717, ZNF718, ZNF778, ZNF783, ZNF827, ZNF831, ZNF841, ZNF844, ZNF852, ZNF862, ZNF880, ZNF91, ZNFX1, ZNRF2, ZNRF3, ZP1, ZPBP2, ZRANB3, ZSCAN2, ZSCAN5C, ZSWIM1, ZSWIM3, ZSWIM5, ZXDC, ZZZ3
